Paper: PMC6215894
Source: Rummagene, which extracts columns of genes from supplementary tables. Genes are given as human symbols even where the study used another organism, and not in the table's order.

Column: CAS-109-3634-s001.docx-3-Gene
Caption: 20 types of lung cancer‐related genes used in the panel are shown in Table **S1**  Click here for additional data file
Genes (13): PIK3CA, ALK, KRAS, MET, NDP, BRAF, RB1, KIT, STK11, ERBB2, TP53, PDGFRA, EGFR
